Source: Rummagene, which extracts columns of genes from supplementary tables. Genes are given as human symbols even where the study used another organism, and not in the table's order.

Genes (6): HRAS, FH, IDH1, FGFR1, H3-3A, NRAS
Column: 12902_2021_806_MOESM1_ESM.xlsx-Sheet1-ENG
Caption: examinations confirmed the diagnosis of vaginal paraganglioma. The immunohistochemical staining also showed SDHB (+), S**1**  Additional file 1

Genes (6): KMT2C, KIF1B, MEN1, KMT2D, MAX, MDH2
Column: 12902_2021_806_MOESM1_ESM.xlsx-Sheet1-IDH2
Caption: examinations confirmed the diagnosis of vaginal paraganglioma. The immunohistochemical staining also showed SDHB (+), S**1**  Additional file 1

Genes (6): SDHAF2, RET, NF1, SDHB, SDHA, MET
Column: 12902_2021_806_MOESM1_ESM.xlsx-Sheet1-MERTK
Caption: examinations confirmed the diagnosis of vaginal paraganglioma. The immunohistochemical staining also showed SDHB (+), S**1**  Additional file 1

Genes (6): SMAD4, TMEM127, SDHD, TERT, VHL, TP53
Column: 12902_2021_806_MOESM1_ESM.xlsx-Sheet1-SDHC
Caption: examinations confirmed the diagnosis of vaginal paraganglioma. The immunohistochemical staining also showed SDHB (+), S**1**  Additional file 1

Paper: PMC8262043
